Paper: PMC10268262
Source: Rummagene, which extracts columns of genes from supplementary tables. Genes are given as human symbols even where the study used another organism, and not in the table's order.

Column: ao3c01844_si_001.pdf-5-Atom
Caption: ao3c01844_si_001.pdf
Genes (10): BBS9, C12orf57, C2, C3, C7, C9, NUCLEOLIN, POLR3H, SUPT20H, TBL1XR1
